Paper: PMC6977301
Source: Rummagene, which extracts columns of genes from supplementary tables. Genes are given as human symbols even where the study used another organism, and not in the table's order.

Column: 13059_2019_1924_MOESM2_ESM.xlsx-Table_S2b-Unnamed_1
Caption: (cCREs-ELS), with 3D chromatin interactions, genetic interactions, and CRISPR/dCAS9 perturbations in a total of **2**  Additional file 2: Table S2. Characteristics of BENGI datasets
Genes (116): MAZ NRF1 IRF4 GABPA PKNOX1 SMC3 IRF5 MAFK KLF5 REST ZNF24 ZNF592 TCF7 NR2F1 ATF7 MEF2B SRF CTCF ZNF143 USF2 PAX8 E2F4 MAX TARDBP EBF1 PBX3 KDM1A TBP POLR2A HDAC2 ATF2 ZNF207 MXI1 STAT1 ESRRA NFE2 NFXL1 IKZF1 ZNF384 CHD1 BCL3 E2F8 RFX5 ZSCAN29 CEBPB TBL1XR1 NFIC BMI1 ZNF217 EED ELK1 NFYB ELF1 RAD21 NFATC1 STAT3 MEF2C ZNF687 ETV6 YY1 SMARCA5 ASH2L TAF1 SIN3A TRIM22 CUX1 IRF3 BHLHE40 FOXK2 TBX21 RXRA DPF2 SMAD1 SIX5 HCFC1 ZBED1 JUND GATAD2B SMAD5 CBX5 BRCA1 NR2C1 TCF12 ZZZ3 BATF BCLAF1 TF CBX3 NFATC3 HSF1 EZH2 E4F1 CREM IKZF2 RCOR1 CBFB SKIL PAX5 EP300 MEF2A CHD4 NR2C2 ETS1 JUNB WRNIP1 UBTF CHD2 RBBP5 NBN NFYA MTA3 RUNX3 ZBTB33 BCL11A RAD51 STAT5A
